Paper: PMC10245655
Source: Rummagene, which extracts columns of genes from supplementary tables. Genes are given as human symbols even where the study used another organism, and not in the table's order.

Column: nihpp-2023.05.19.541520v1.pdf-0-Gene
Genes (14): CEBPA CDKN1C EIF5A SOX2 SH2D1A DCX TGIF1 TWIST1 GATA4 IGF2 PLN FOXC2 TIMP3 NDP
